Paper: PMC8387820
Source: Rummagene, which extracts columns of genes from supplementary tables. Genes are given as human symbols even where the study used another organism, and not in the table's order.

Column: Table_1.xlsx-Human-22_leukocyte_subsets_activation_states
Caption: the relationship between each immune cell and all signature genes was available at the **Supplementary Table 1**  Matrix for the relationship between each immune cell and all signature genes. In this table, the marker genes were indicated as ‘1’ and the remaining genes were indicated as ‘0’  Click here for additional data file
Genes (519): CD79B, CD8A, FLT3LG, GGT5, DAPK2, GALR1, KYNU, HLA-DOB, TLR8, TNFRSF10C, RSAD2, ETV3, CDK6, MARCHF3, CD5, NPIPB15, SAMSN1, LHCGR, CD3E, ETS1, AIF1, CHI3L1, CRYBB1, PVRIG, ADGRE2, CLIC2, CD1C, LTC4S, CCL14, MICAL3, CD38, FCGR2B, TBX21, MAP3K13, BFSP1, MS4A3, CCL20, ORC1, UPK3A, GPR65, CD70, CD40LG, HPGDS, CCR6, MAK, ADAMDEC1, EPB41, PTGIR, SLAMF1, KLRC3, LTA, PDK1, CLEC4A, CXCR2, CD37, IL18R1, EPN2, CSF1, RRP12, FES, P2RX1, HTR2B, CDC25A, C3AR1, PRR5L, KIR2DS4, PLEKHG3, NAALADL1, CCL8, IRAG2, DACH1, ABCB9, KLRB1, SKA1, CCL18, GZMB, KIR3DL2, ZBP1, CCL4, BMP2K, REN, IL21, NMBR, UBASH3A, LEF1, ACHE, ANKRD55, MNDA, CRTAM, FOXP3, HCK, MANEA, MMP25, ELANE, CST7, RGS1, CD3G, EBI3, CDH12, FBXL8, NME8, DEFA4, CD4, HPSE, IL12B, WNT7A, TPSAB1, FPR1, PBXIP1, CCR2, PGGHG, RUBCNL, DENND5B, TYR, CCR7, FLVCR2, HESX1, PIK3IP1, BRSK2, CTSW, IL12RB2, TMEM156, SEPTIN8, MARCO, PADI4, HNMT, ZNF286A, TNFRSF17, PDE6C, LIME1, EPHA1, NFE2, CXCL5, CD22, GRAP2, MACF1, RNASE2, BCL11B, VNN1, BHLHE41, CREB5, CCL17, APOBEC3A, NOX3, ADRB2, CCND2, LILRA2, CXCL11, HDC, MGAM, SELL, TNFRSF13B, CXCR6, GIPR, GPR171, P2RY14, IL9, CEACAM8, KIRREL1, IL7R, SP140, DSC1, ANGPT4, CCR5, TCL1A, COL8A2, ATP8B4, FZD3, NOD2, CD69, BLK, CDHR1, CD68, ZNF165, SLC12A1, CD1B, CLEC10A, PLCH2, LAG3, FFAR2, VNN2, MAST1, CD1E, CD209, CCL13, KIR2DL1, GYPE, CRISP3, PSG2, CTSG, CPA3, PNOC, PRF1, MAP9, MAN1A1, HRH1, NIPSNAP3B, ASGR1, KLRC4, GSTT1, ADGRE1, IL7, CLEC2D, CD86, PTPRCAP, CYP27B1, CD8B, RNASE6, ADGRG3, CMA1, CD96, ABCB4, MAGEA11, GPR25, CD7, APOL6, ICOS, CD6, CASP5, ARRB1, LILRA4, ZBTB10, CMKLR2, CXCL13, HAL, CD300A, FCN1, DCSTAMP, ARHGAP22, C5AR1, TSHR, LTB, LCK, CXCL9, CHST7, KIR2DL4, EFNA5, GAL3ST4, TMEM255A, FPR2, TEP1, TXK, NPL, LILRA3, STAP1, FCER1A, NR4A3, COLQ, TNFAIP6, BARX2, CXCR1, BPI, IL4R, SIT1, IL1B, HOXA1, MS4A6A, TREM1, CA8, CD247, CD1A, EGR2, IL18RAP, PPBP, MMP9, MAP4K1, RRP9, ALOX15, STXBP6, CSF3R, ZAP70, SPOCK2, ITK, TOP6BL, CD28, ICA1, PAQR5, MEP1A, LY86, RASSF4, MEFV, SERGEF, CD80, ADAMTS3, KCNG2, BRAF, LST1, RENBP, IL26, SH2D1A, CD160, GPR19, DHRS11, BST1, P2RX5, GZMH, TLR2, APOL3, PGLYRP1, ST3GAL6, CD27, CD79A, NCR3, MXD1, REPS2, CD244, FZD2, CLC, TNIP3, SEC31B, FCMR, CTLA4, ACP5, TGM5, SKAP1, SLC2A6, TRAF4, CEMP1, KLRG1, CAMP, SLCO5A1, CXCL10, IL3, IL4, GASK1B, IGSF6, P2RY2, MROH7, QPCT, BCL7A, FASLG, PCDHA5, GNLY, MZB1, GZMM, TCF7, CR2, CCR3, AZU1, SPAG4, C1orf54, UGT2B17, PPFIBP1, ST8SIA1, SLC15A3, HSPA6, RAB27B, MSC, ZNF442, FOSB, FRMD8, CD19, CHI3L2, CDA, DPP4, RYR1, CCDC102B, ZFP36L2, KCNA3, SLC12A8, SOCS1, PLEKHF1, PASK, RASA3, IL2RB, TLR7, CD1D, CXCR5, CCL5, ALOX5, LAMP3, NCOR2, SSX1, SIRPG, PTGER2, IL5, NCF2, DPEP2, CFP, CD72, IL1A, GPR183, MYB, NKG7, CCL22, PRG2, NPAS1, HIC1, DEPDC5, RASGRP3, APOBEC3G, MAP4K2, CLEC7A, CD40, TREM2, FAM124B, NLRP3, ADAM28, GPR18, TRAT1, FCRL2, ASGR2, TRPM6, HHEX, SMPD3, PDCD1LG2, FCGR3B, FRK, DGKA, SMPDL3B, VILL, BTNL8, EAF2, ZNF324, KLRD1, CD180, FPR3, ADGRE3, TEC, ZNF222, NTRK1, NTN3, HLA-DQA1, RALGPS2, PLA1A, HK3, CCR10, CCL23, PLA2G7, SIGLEC1, S1PR5, CHST15, STEAP4, SLAMF8, FAM174B, TNFRSF4, ZBTB32, TRPM4, AIM2, RPL10L, OSM, RASGRP2, CSF2, SIK1, LAIR2, KLRK1, PAX7, RIPOR2, LY9, TNFRSF11A, FRMD4A, TTC38, LILRB2, IL2RA, FCER2, ZNF135, UGT1A8, CEACAM3, INKA2, CCL1, GFI1, LAT, S100A12, GZMK, VPREB3, P2RY10, TNFSF14, SPIB, WNT5B, P2RY13, MMP12, RADX, IFNA10, CCL19, AQP9, AMPD1, CXCL3, ACAP1, BANK1, SLC7A10, DUSP2, PMCH, BACH2, GPC4, IRF8, KLRF1, PTGDR, PTPRG, CYP27A1, CD3D, CCL7, DHX58, SEPTIN5, IL33R, PKD2L2, H2AC8, GZMA, PDCD1, IL17A, IFNG, CD2, BIRC3, IL5RA, MS4A2, ST6GALNAC4, IDO1, RCAN3, SCN9A, RGS13, GNG7, BCL2A1, CD33, TREML2, MBL2, MS4A1, BEND5, C5AR2, TRIB2, IFI44L
